Source: Rummagene, which extracts columns of genes from supplementary tables. Genes are given as human symbols even where the study used another organism, and not in the table's order.

Genes (423): ABCC3, ACAN, ACAT2, ACP3, ACYP1, ADAM10, ADAMTS14, ADGRF4, ADGRG1, ADGRL2, ADIRF, ADRA1D, AGO1, AHNAK, AKAP12, AKAP5, ALCAM, ALG3, AMFR, AMMECR1, ANKRD18B, ANKRD29, ANKS1A, ANXA5, AOPEP, AP3S1, APOBEC3C, APOBEC3G, AQP11, ARHGAP4, ARSK, ATF7IP2, ATP6V1D, AUTS2, BBS12, BIN1, BLTP3A, BMP2K, BRD3, BRI3BP, BTBD1, C10orf88, C12orf75, C1orf115, C1orf141, C2CD2, C4orf36, CAMK1D, CAPN2, CASP1, CAST, CAV1, CAV2, CAVIN1, CBLB, CCBE1, CCDC141, CCDC184, CCDC28B, CCDC6, CCKBR, CCL2, CCNYL1, CD83, CD99, CDC42EP1, CFH, CHSY1, CIB2, CIITA, CITED1, CKB, CLCF1, CLDN1, CLDN15, CLDN3, CLIP1, CLSTN2, CLTB, CMPK2, CNN3, COL21A1, COPS8, COX10, CPEB2, CSK, CSPP1, CST7, CTNNA1, CTNNAL1, CXCR4, CXXC5, CYP11A1, CYP3A5, DAAM1, DACH1, DCAF12, DCBLD2, DENND1C, DEUP1, DISP1, DKC1, DOK5, DPP10, DRC9, DSP, DTNA, DUSP14, DZIP3, E2F7, EGFR, EHD2, EIF2AK4, EML6, EPDR1, EPS8, ESR1, ETV5, EXOSC5, EXT1, FAM111A, FAM133A, FAM13A, FAM171A1, FAM241A, FASN, FBLIM1, FBLL1, FBP1, FBXL2, FEM1C, FGF12, FGG, FILIP1, FILIP1L, FJX1, FKBP5, FN1, FOXP1, FRMD5, FRMD6, FSD1L, FSTL3, GALNT2, GBE1, GDE1, GEM, GJA1, GLRX5, GLS, GMFB, GNG12, GNG5, GPC1, GPR176, GPR34, GRK3, GSTM3, GYG2, HCFC1, HEG1, HEYL, HIF1A, HIPK2, HIVEP3, HMGB3, HPCAL4, HRH1, HS2ST1, HSD17B6, HYCC2, HYOU1, ID2, IFFO1, IGFBP4, IL16, IL6ST, INPP5K, ITGA2, ITGA9, ITGB7, IWS1, KCND2, KCNIP3, KIAA1586, KLF10, KLHL4, KRT18, LAMA3, LDLRAD3, LEPROTL1, LGALS9, LILRB4, LIMA1, LMNA, LRRC8C, LSAMP, LTBP1, MAML2, MAN1A1, MAOA, MAPK14, MBNL3, ME1, MFSD6, MGAT4A, MGAT5, MIA3, MIDEAS, MIMS1, MINDY2, MMAB, MPHOSPH6, MRAP, MRO, MSANTD3, MSI2, MSRB3, MTARC1, MTARC2, MTMR2, MVK, MYH9, MYO16, MYO1C, MYOF, NAP1L4, NDP, NEBL, NECTIN2, NEK7, NEURL1B, NID2, NMT2, NPC1, NPEPPS, NPTX2, NR1D1, NREP, NRP1, NT5DC3, NUDT16L1, NUDT3, NUDT4, OAS3, OSBP2, OSBPL6, OSBPL9, P3H2, PALLD, PAWR, PDE8B, PDGFA, PDLIM4, PDP1, PDZRN3, PHLDB2, PHRF1, PID1, PIM2, PINX1, PIP4K2C, PIWIL4, PLAAT4, PLCB3, PLCXD3, PLEKHG1, PLEKHH1, PLP1, PLS3, PMP22, PPARG, PPFIBP1, PPIL6, PPM1L, PPP1CB, PPP1R12B, PPP4R1, PRDM15, PREB, PREP, PRICKLE2, PRKCA, PRLR, PROX1, PRRX1, PRSS23, PRXL2B, PSMB9, PTMS, PTPRH, PTPRN, PWWP3B, PXYLP1, PYCR1, RALGPS2, RASAL2, RASSF8, REPS2, RERE, RGS4, RGS7, RHBDD2, RNF19A, RNF217, ROR1, RORB, RRAS, RYBP, S100A16, S100A2, SAMD8, SAP30, SCARB1, SCN3A, SCN9A, SDF2L1, SEMA3A, SERPINE1, SERTAD2, SFRP5, SH2D4A, SH3GLB1, SH3KBP1, SLC35A2, SLC38A10, SLC46A1, SLC46A3, SLC4A3, SMIM14, SNAPC2, SNX22, SNX27, SORBS1, SORD, SOWAHC, SOX6, SPATS2L, SPOCD1, SPSB1, SPTLC2, SRPK2, SRPX, SRSF8, SSTR1, ST3GAL1, ST6GALNAC2, ST7L, STEAP1, STRBP, STT3B, STX6, SVIL, SYTL5, TAB3, TAP1, TARS1, TBC1D16, TBC1D2, TBC1D22A, TCAF1, TCEAL1, TCEAL3, TCEAL4, TCEAL9, TEAD1, TECRL, TENM3, TFRC, TGFB1I1, THEMIS2, TIMP3, TLCD5, TLE3, TLN2, TMEM200A, TMEM268, TMEM47, TMEM67, TNK2, TPM1, TRAF3IP2, TRIM16, TRIM47, TSC22D3, TSHZ2, TTC27, TTL, TTN, TUBB3, TXLNG, TXNRD1, UBALD2, UGDH, UGP2, USP48, VAPA, VASH1, VCL, VIM, VSTM2L, VWA5A, WDR1, WFS1, WIPF3, WWC1, WWTR1, XAF1, YDJC, YWHAH, YWHAZ, ZC3H12C, ZCCHC17, ZCCHC2, ZFPM1, ZFPM2, ZMYND8, ZNF276, ZNF358, ZNF469, ZNF470, ZNF521, ZNF641
Column: Table_2.xlsx-HR_DEGs_age-adjusted-Supplementary_Table_2_List_of_differentially_expressed_genes_between_hypo-_and_normoresponder_groups_adjusted_to_age_FDR_0_05
Caption: expression levels between the HR and NR groups ( Supplementary Table 1 ; Figure **2**)  Click here for additional data file

Genes (737): A2M, AADAC, ABCA1, ABHD5, ACP3, ACSL4, ACTB, ACTG1, ACYP1, ADAM28, ADAMTS1, ADAMTS9, ADI1, AFF4, AHI1, AHNAK, AIF1, AKAP12, AKAP13, ALOX5AP, AMD1, AMOTL1, ANGPTL4, ANKRD28, ANXA1, ANXA5, AP1S2, AP2B1, APOC1, APOE, APPL2, AQP11, AREG, ARGLU1, ARHGAP20, ARHGDIB, ARID5B, ARL6IP1, ARPC1B, ASAH1, ASCC3, ASPM, ATAD2, ATF3, ATF7IP2, ATP13A3, ATP1A1, ATP2B1, ATP2B4, ATP5MK, ATP5PD, ATP6V1D, B2M, B4GALT1, BASP1, BAX, BCAT1, BEX1, BGN, BIRC5, BLVRB, BNIP3, BTF3, BTG1, BTG2, C11orf96, C12orf75, C1orf162, C5AR1, C7, CALM1, CALR, CAMK2N1, CARHSP1, CARMIL1, CASP4, CCDC102B, CCDC6, CCDC85B, CCDC88A, CCL3, CCN1, CCN2, CCND2, CCNL1, CD14, CD163, CD1C, CD24, CD3D, CD3G, CD44, CD52, CD55, CD59, CD68, CD74, CD83, CD86, CD9, CD99, CDH2, CDK1, CDKN1A, CEBPB, CEBPD, CENPF, CFH, CHCHD10, CITED1, CKB, CKS2, CLIC1, CLU, CMAS, CNN3, COL1A1, COL1A2, COL3A1, COL4A1, COL4A2, COL6A1, COL6A2, COL6A3, COLEC11, COPS8, COTL1, COX20, COX7A1, COXFA4, COXFA4L3, CPEB4, CPM, CPVL, CREM, CRISPLD2, CSF3R, CST3, CSTB, CTNNAL1, CTSB, CTSC, CTSD, CTSL, CTSS, CUL4B, CXCL16, CXCL2, CXCL3, CXCL8, CYB5A, CYBA, CYBB, CYP11A1, CYP19A1, CYRIB, DBI, DCBLD2, DCN, DDX17, DDX3X, DHCR24, DHX36, DIAPH3, DIRAS3, DLC1, DLGAP5, DLK1, DNAJA1, DNAJA2, DNAJB1, DNAJB4, DNAJC1, DRC9, DST, DSTN, DUSP1, DUSP2, DUSP6, DYNC2I1, ECH1, EEF1A1, EFHD2, EGR1, EIF2B2, ELF1, ELOVL5, EMILIN1, EMILIN2, EML4, EMP3, ENAH, ENO1, EPB41L2, EPB41L3, EPS8, EREG, ERRFI1, ETFB, ETS1, ETS2, EZR, F2R, F3, FABP5, FAM107B, FAM162A, FBXO25, FBXO32, FCER1A, FCER1G, FCGRT, FCN1, FDPS, FDX1, FGF7, FHL2, FHOD3, FILIP1L, FKBP11, FKBP1A, FKBP5, FLNB, FN1, FOS, FOSB, FOXN3, FRYL, FST, FSTL1, FTH1, FTL, FUS, FXYD5, G0S2, GADD45A, GADD45B, GADD45G, GAPDH, GJA1, GK, GLDN, GLIPR2, GLRX, GLUL, GMFG, GNA13, GNG11, GNG5, GNPDA1, GOLGB1, GPAT3, GPC6, GPCPD1, GPR183, GPRIN3, GRAMD1B, GRB14, GRB2, GREB1, GRN, GSTA1, GSTM3, GSTO1, GYPC, H1-0, H2AZ1, H3-3B, H4C3, HAVCR2, HCST, HDHD3, HERPUD1, HGF, HIF1A, HILPDA, HLA-B, HLA-DMA, HLA-DPA1, HLA-DPB1, HLA-DQA1, HLA-DQB1, HLA-DRA, HLA-DRB1, HLA-DRB5, HLA-E, HMGB2, HMGCR, HMGCS1, HMGN3, HNRNPU, HS3ST1, HSD11B1, HSD17B1, HSD3B2, HSP90AA1, HSP90AB1, HSP90B1, HSPA1A, HSPA1B, HSPA5, HSPA8, HSPB1, HSPE1, HSPG2, HSPH1, ID3, ID4, IER2, IER3, IFI16, IFI30, IFITM2, IFITM3, IFRD1, IGF1R, IGFBP2, IGFBP5, IGFBP7, IGSF6, IL1R1, IL1R2, IL1RN, IL32, IL6ST, IL7R, ING2, INHA, INHBA, INSIG1, INSR, IRF1, ITGA2, ITGAV, ITGAX, ITGB1, ITGB2, ITPRID2, JARID2, JMJD1C, JPT1, JUN, JUNB, JUND, KIF13B, KLF2, KLF6, KLHL4, KMT2E, KRT17, KTN1, LAMA3, LAMA4, LAMB1, LAPTM4A, LAPTM5, LCN2, LCP1, LDHA, LDHB, LDLR, LGALS1, LGALS3, LIMS1, LITAF, LMCD1, LPP, LRP1, LRRFIP1, LRRFIP2, LSP1, LST1, LTB, LUC7L3, LYZ, MACF1, MAFB, MAML2, MAP1LC3B, MAP3K20, MAP3K5, MARCKS, MARCKSL1, MBNL1, MBNL2, MBP, MDH1, MDK, MDM2, MEAF6, MEF2C, METRNL, MGARP, MGAT1, MGP, MGST1, MGST3, MIF, MIS18BP1, MKI67, MMD, MORF4L2, MPP1, MRC1, MRO, MRPS26, MRPS6, MS4A7, MSMO1, MSR1, MT-ATP6, MT-CO1, MT-CO2, MT-CO3, MT-CYB, MT-ND1, MT-ND2, MT-ND3, MT-ND4, MT-ND4L, MT-ND5, MT1E, MT1M, MT1X, MT2A, MT3, MX2, MXRA7, MYDGF, MYL12A, MYL12B, MYL9, NACA, NAMPT, NDFIP1, NDUFS8, NEBL, NFKB1, NFKBIA, NFKBID, NICOL1, NMT2, NOPCHAP1, NPC2, NPM1, NPTX2, NR2F1, NR4A1, NR4A2, NR4A3, NR5A2, NREP, NRIP1, NRP1, NTS, NUCLEOLIN, NUPR1, NUSAP1, OGFRL1, OST4, OSTC, P3H2, P4HB, PABPC1, PAPPA, PAXBP1, PDCD4, PDCD5, PDGFRA, PDIA3, PDIA6, PDLIM5, PDXK, PEG10, PEG3, PGK1, PHACTR1, PHF6, PIK3R1, PLAT, PLAUR, PLCG2, PLEK, PLEKHH2, PLP1, PLSCR1, PLXDC2, PNRC1, PORCN, PPARG, PPIB, PPP1CB, PPP1R12B, PPP1R14A, PPP1R15A, PPP1R15B, PPP3CA, PRDX2, PRDX4, PRDX6, PRKAG2, PRKAR2B, PRKCA, PRKX, PRSS23, PSAP, PSCA, PSD3, PSMD8, PSME2, PSME4, PTGES, PTGS2, PTMA, PTPN1, PTPRC, PTPRE, PTTG1IP, PTX3, PYCARD, RAB11FIP1, RAB31, RACK1, RALB, RALGPS2, RAMP1, RAN, RASD1, RASGEF1B, RBM22, RBP1, RDH10, RDX, REL, RGCC, RGS10, RGS2, RHBDD2, RHOB, RHOBTB3, RHOU, RILPL2, RNASE1, RNASET2, RND3, RNF19A, RNF213, RNMT, ROMO1, RPL10, RPL10A, RPL11, RPL12, RPL13, RPL13A, RPL18A, RPL22L1, RPL27, RPL27A, RPL3, RPL31, RPL32, RPL34, RPL36A, RPL37, RPL38, RPL39, RPL41, RPL5, RPL7A, RPLP0, RPLP1, RPS10, RPS12, RPS13, RPS14, RPS2, RPS20, RPS21, RPS24, RPS27L, RPS28, RPS29, RPS5, RPS7, RPS8, RSRP1, RUFY3, RUNX2, S100A10, S100A11, S100A13, S100A16, S100A4, S100A6, S100A8, S100A9, SAMHD1, SAT1, SCARB1, SCD, SDC4, SDCBP, SDF2L1, SEC61G, SELENOM, SELENOP, SEMA3A, SEPTIN7, SERPINB1, SERPINB6, SERPINE1, SERPINE2, SERTAD1, SFRP5, SGK1, SH3BGRL3, SIPA1L1, SKIL, SKP1, SLC11A1, SLC20A1, SLC25A37, SLC25A5, SLC2A3, SLC38A2, SLC5A3, SLC6A6, SLC7A2, SLC8A1, SLPI, SMAP2, SMARCA1, SMC6, SMCHD1, SMIM14, SOD2, SORBS2, SOX4, SPAG9, SPARC, SPARCL1, SPNS2, SPON2, SPRY1, SQLE, SQSTM1, SRGN, SRPX, SRRM2, ST3GAL4, STAR, STAT3, STC1, STK17B, STMN1, STOM, SYAP1, SYNE1, TAB3, TAF11, TAF1D, TAGLN2, TCAF1, TCEAL3, TCEAL4, TCEAL9, TECRL, TES, TFPI, TFPI2, TGFBI, THBS1, THY1, TIMP1, TIMP2, TIMP3, TIPARP, TM4SF1, TMEM141, TMEM37, TMEM41B, TMEM97, TMPO, TMSB10, TMSB4X, TNFAIP3, TNFRSF12A, TNFRSF1B, TNFSF13B, TOP1, TOP2A, TPI1, TPM1, TPM2, TPM3, TPM4, TPX2, TSC22D1, TSHZ2, TUBA1B, TUBA1C, TUBB, TXNIP, TXNRD1, TYMP, TYROBP, UBB, UBC, UBE2C, UGP2, UHRF2, UQCRQ, USP15, VAMP8, VCAN, VCF1, VCL, VIM, VMO1, VMP1, WFDC2, WIPF3, WLS, WNK3, WSB1, YBX1, YWHAE, ZBTB20, ZEB2, ZFAND5, ZFC3H1, ZFP36, ZFP36L1, ZFP36L2, ZNF292, ZNF331
Column: Table_4.xlsx-preovulatory_follicular_fluid-Unnamed_6
Caption: differences in the cell proportions across detected clusters were observed between individual patients ( **Supplementary Table 4**)  Click here for additional data file

Genes (837): AACS, ABCC3, ABLIM1, ACACB, ACADSB, ACAN, ACAT2, ACLY, ACO1, ACOX3, ACP3, ACSS3, ACYP1, ADAM10, ADAM9, ADAMTS1, ADAMTS14, ADAMTS9, ADGRF4, ADGRG1, ADGRL2, ADIRF, ADRA1D, AFF2, AGMAT, AGO1, AHNAK, AIMP2, AKAP12, AKAP13, AKAP5, ALCAM, ALDH16A1, ALDH1A2, ALG3, AMFR, AMMECR1, ANAPC15, ANK3, ANKRD1, ANKRD18A, ANKRD18B, ANKRD29, ANKS1A, ANXA5, AOPEP, AOX1, APOBEC3C, APOBEC3G, APOL3, APOO, AQP11, AQP2, AR, ARF3, ARHGAP10, ARHGAP21, ARHGAP32, ARHGAP42, ARHGEF10, ARHGEF12, ARHGEF3, ARL2BP, ARL6IP5, ARSK, ASAP2, ASCC3, ASPNAT, ATP10D, ATP1B3, ATP2B4, ATP6V0E2, ATP6V1D, AUTS2, AXL, AZI2, B4GALT7, BDH1, BEX1, BHLHE40, BICD1, BIN1, BLTP3A, BMP2K, BMP8B, BRD10, BRD3, BRI3BP, BRWD3, BZW1, C10orf88, C12orf75, C1orf115, C1orf141, C2CD2, C4orf36, CA5B, CACNB1, CACNB4, CADM1, CALD1, CALM2, CAMK1D, CAPN15, CAPN2, CASK, CAST, CATSPERT, CAV1, CAV2, CAVIN1, CBLB, CCBE1, CCDC138, CCDC141, CCDC184, CCDC28B, CCDC6, CCDC69, CCKBR, CCL2, CCM2, CCNG2, CCNYL1, CD99, CDC42EP1, CDH11, CDH12, CDH2, CDH6, CDIN1, CDK19, CEP162, CEP20, CFAP20, CFAP20DC, CFH, CFI, CGREF1, CHCHD10, CHD7, CHKB, CHST11, CHSY1, CIB2, CITED1, CLCF1, CLCN3, CLDN1, CLDN15, CLDN3, CLIP1, CLMP, CLPTM1L, CLSTN2, CLTB, CLUH, CNN3, CNOT1, CNTN3, COA8, COASY, COBLL1, COL21A1, COPS8, COX10, CPEB4, CPM, CREB5, CSK, CSPP1, CST3, CTNNA1, CTNNAL1, CTXN1, CXCR4, CXXC5, CYP11A1, CYP3A5, CYP4V2, CYRIA, DAAM1, DACH1, DAXX, DBN1, DCAF12, DCBLD2, DCTN4, DDHD1, DDR2, DEPP1, DEPTOR, DEUP1, DGCR2, DHCR7, DIRAS3, DISP1, DKC1, DLG2, DNM3, DNPH1, DOCK10, DOK5, DOT1L, DPP10, DRC9, DSEL, DSP, DTNA, DUOX2, DUSP14, DYRK2, DZIP3, E2F7, EBP, EDN2, EFNB2, EGFR, EHD2, EIF2AK4, EMC1, EML6, EMP1, ENPP4, ENPP5, EPB41L2, EPB41L4A, EPB41L4B, EPDR1, EPHB1, EPS15, EPS8, ERBIN, ESR1, EXOSC5, EXT1, EXTL3, F5, FADS1, FAM111A, FAM133A, FAM13A, FAM171A1, FAM174C, FAM177A1, FAM184A, FAM216A, FAM241A, FAM53B, FAM78A, FASN, FBLIM1, FBLL1, FBLN5, FBN1, FBXL2, FBXW11, FBXW9, FCHSD2, FDPS, FDX1, FEM1C, FGF12, FGFR1, FGG, FHIP1B, FHL2, FILIP1, FILIP1L, FJX1, FKBP1B, FKBP5, FLNA, FN1, FOXN2, FOXP1, FRMD5, FRMD6, FSD1L, FSTL3, GADD45G, GALC, GALNT15, GALNT2, GANAB, GBE1, GCAT, GDE1, GDF15, GEM, GGCT, GJA1, GLI3, GLRX5, GLS, GMDS, GMFB, GNA12, GNG11, GNG12, GNG5, GNPTAB, GOLGA7, GPBP1L1, GPC1, GPD1L, GPR176, GPR34, GRIK1, GRK3, GSR, GSTM3, GSTM4, GYG1, GYG2, HAGH, HCFC1, HDAC2, HEG1, HERC3, HIF1A, HINT2, HIP1, HIPK2, HIPK3, HIVEP3, HMGCS1, HOMER1, HPCAL4, HPS5, HRH1, HS2ST1, HS3ST1, HSD17B11, HSD17B6, HSP90B1, HYCC2, HYOU1, ID2, IDH1, IFFO1, IFI16, IGFBP4, IL1R1, IL6ST, INO80C, INPP1, INPP5K, IQGAP1, IRAK1, IRF2BP2, IRS1, ITGA2, ITGA9, IVD, IWS1, JDP2, KCNC4, KCND2, KCNIP3, KCNK1, KCNK3, KCNT2, KCTD20, KCTD3, KCTD9, KHDRBS1, KIAA1586, KIF13B, KIFAP3, KLF10, KLF12, KLF13, KLF2, KLF5, KLHDC8B, KLHL23, KLHL36, KLHL4, KMT2E, KRT18, KRT80, LACC1, LACTB, LAGE3, LAMA3, LARP1B, LDLRAD3, LEFTY2, LEPROTL1, LGALS3, LIMA1, LMNA, LPAR3, LRIF1, LRRC27, LRRC8C, LRRN3, LSAMP, LSM4, LTBP1, LUM, LXN, LYRM7, M6PR, MACO1, MAGED1, MAML2, MAN1A1, MAP1LC3A, MAP3K13, MAP4, MAPK14, MAPRE2, MARCHF3, MARS2, MBNL3, MCUB, MDK, ME1, MED15, MED28, MED30, MEIS3, MFSD6, MGAT4A, MGAT5, MIA3, MIB1, MICAL1, MIDEAS, MIMS1, MINDY2, MLXIPL, MMAB, MMD, MMP19, MNT, MOCOS, MPHOSPH6, MPP1, MPRIP, MRAP, MRO, MRPL49, MRPS18C, MRPS25, MRPS27, MRPS34, MSANTD3, MSI2, MSRB3, MTARC1, MTARC2, MTMR2, MVK, MYADM, MYH9, MYO1C, MYOF, MYPOP, NAP1L4, NAPA, NAPB, NCAM1, NDP, NDUFA8, NEBL, NECAB2, NECTIN2, NEK7, NELFA, NELFCD, NELL2, NFIC, NFX1, NHSL3, NID2, NKAIN1, NLN, NMT2, NPC1, NPEPPS, NPHP3, NPTX2, NR1D1, NR5A2, NREP, NRP1, NSDHL, NT5DC3, NUDT16L1, NUDT19, NUDT3, NUDT4, NUDT8, NUP58, NXN, NXPH3, NYNRIN, OSBP2, OSBPL6, OSBPL9, OTUD4, P3H2, PACS1, PAK5, PALLD, PATJ, PAWR, PCDH19, PCGF5, PCK1, PCOLCE2, PCSK9, PCYT2, PDE8B, PDGFA, PDHB, PDLIM4, PDLIM7, PDP1, PDXK, PDZRN3, PEG10, PEX11A, PHAF1, PHF10, PHLDB2, PHRF1, PID1, PIM2, PINX1, PIP4K2A, PIP4K2C, PITPNM1, PITPNM2, PITPNM3, PIWIL4, PLCXD3, PLEC, PLEK2, PLEKHA5, PLEKHG1, PLEKHH1, PLP1, PLPP3, PLS3, PMP22, PNPLA3, POGLUT1, PPARG, PPFIBP1, PPID, PPM1L, PPP1CB, PPP1R12B, PPP1R1C, PPP2R5A, PPP4R1, PRDM15, PREB, PREP, PRICKLE2, PRKAB1, PRKCA, PRKCE, PRLR, PRMT2IP, PROX1, PRPS2, PRRX1, PRSS23, PRXL2B, PSD3, PSME4, PTGR3, PTMS, PTPRH, PTPRN, PTRH1, PWWP3B, PXYLP1, PYCR1, RAB4A, RABEPK, RAI1, RALB, RALGPS2, RASAL2, RASSF4, RASSF8, RAVER2, RBFOX2, RCAN1, RDX, RECQL, REEP3, REPS2, RERE, RGL2, RGS4, RGS7, RHBDD2, RHOBTB2, RIMS2, RIOK1, RNF11, RNF157, RNF19A, RNF214, RNF217, ROBO2, ROR1, RORB, RPS6KA3, RRAS, RRN3, RRP1B, RSAD1, RUFY3, RUNX2, RYBP, RYR2, S100A16, S100A2, SACS, SAMD10, SAMD4A, SAMD5, SAMD8, SCARB1, SCN3A, SCN9A, SDC3, SDC4, SDF2L1, SEC24A, SEMA3A, SEMA3B, SEPTIN9, SERPINE1, SERTAD2, SESN2, SETD6, SF3A2, SFRP5, SGK2, SH2D4A, SH3BP5, SH3GLB1, SH3RF1, SHMT2, SHROOM3, SIK3, SIPA1L1, SLC19A1, SLC25A23, SLC25A51, SLC35A2, SLC35F5, SLC39A10, SLC46A1, SLC46A3, SLC4A2, SLC4A7, SLC7A5, SLC9A9, SLCO2A1, SMIM14, SNAP23, SNAPC2, SNX22, SNX27, SNX33, SORBS1, SORD, SOWAHC, SOX6, SP110, SPATS2L, SPEN, SPOCD1, SPR, SPSB1, SPTLC2, SRGAP1, SRPK2, SRPRB, SRPX, SSTR1, ST3GAL1, ST6GALNAC2, STARD13, STARD7, STAU1, STEAP1, STK17A, STK3, STK32C, STK39, STK4, STRBP, STT3B, STXBP5, SVIL, SYTL5, SZRD1, TAB3, TADA3, TAF1C, TANC2, TAP1, TARS1, TAX1BP1, TAX1BP3, TBC1D16, TBC1D2, TBC1D22A, TBC1D4, TBC1D8B, TCAF1, TCEAL1, TCEAL3, TCEAL4, TCEAL9, TDG, TEAD1, TEAD4, TECRL, TEK, TENM3, TET3, TFDP2, TFRC, TGFB1, TGFB1I1, THEM6, THEMIS2, TIGD3, TIMP3, TLCD5, TLE1, TLE3, TLN2, TM2D3, TM7SF2, TMC1, TMEM109, TMEM131, TMEM163, TMEM200A, TMEM233, TMEM268, TMEM47, TMEM67, TMEM69, TMOD3, TNFRSF11B, TNIK, TNK2, TOP1, TPCN1, TPM1, TPM4, TPPP3, TPX2, TRAF3IP2, TRAPPC12, TRAPPC3, TRIM16, TRIM47, TRIM8, TRPC3, TSC22D3, TSHZ2, TSPAN5, TSPYL1, TSPYL4, TTC27, TTC3, TTL, TTN, TUBA1A, TUBB3, TXLNA, TXLNG, TXNRD1, UBAC2, UBALD2, UBE2K, UBFD1, UCHL1, UGDH, UGGT2, UGP2, USP12, USP13, USP33, USP48, VAPA, VASH1, VCL, VIM, VPS37B, VSTM2L, VWA5A, WDR1, WFS1, WIPF3, WWC1, WWTR1, XIRP1, XPNPEP1, XPR1, XYLT2, YDJC, YES1, YWHAH, YWHAZ, ZBTB20, ZBTB21, ZC3H12C, ZCCHC17, ZCCHC2, ZDBF2, ZFPM1, ZFPM2, ZMYND8, ZNF106, ZNF22, ZNF276, ZNF358, ZNF385B, ZNF469, ZNF521, ZNF641
Column: Table_1.xlsx-HR_DEGs_wo_age-adjust-Supplementary_Table_1_List_of_differentially_expressed_genes_between_hypo-_and_normoresponder_groups_FDR_0_05
Caption: found to have significantly different expression levels between the HR and NR groups ( **Supplementary Table 1**)  Click here for additional data file

Genes (547): AAK1, ABCA1, ABCF1, ABHD5, ACBD3, ACTB, ACTG1, ACTN4, ADAM10, ADAM17, ADAM9, ADAMTS1, ADAMTS9, AFF4, AFG3L2, AGTPBP1, AHI1, AHNAK, AKAP13, AKAP7, AKAP9, AMD1, AMOTL1, ANKLE2, ANKRD12, ANKRD28, AP2B1, APOE, APP, AREG, ARGLU1, ARHGAP20, ARID5B, ARL6IP5, ASAP1, ASCC3, ASXL1, ATAD2, ATF7IP2, ATP2B1, ATP2B4, ATP5F1E, ATP5MC3, ATP5ME, ATP5MJ, ATP5MK, ATP5PD, ATP5PF, ATRX, B3GNT2, B4GALT1, BCAT1, BCLAF1, BDP1, BMPR1B, BRD9, BTF3, C11orf96, C19orf53, C1QTNF1, C1R, CALD1, CANX, CARMIL1, CCDC47, CCNL1, CD46, CD55, CD9, CDC42BPB, CDC50A, CEBPZ, CHCHD2, CHD1, CHD3, CLIC1, CLINT1, CLTC, COL4A2, COMMD6, COPS9, COX5B, COX6A1, COX6B1, COX6C, COX7C, COX8A, COXFA4, CPEB4, CPM, CSNK1A1, CTNNAL1, CTTN, CUL4B, CYP20A1, DBI, DCBLD2, DDX17, DDX18, DDX21, DDX27, DDX3X, DDX46, DDX5, DHCR24, DHX36, DIAPH2, DIRAS3, DNAJB1, DNAJC1, DPYD, DRC9, DST, DYNC2I1, DYNLL1, ECE1, EDF1, EEF1A1, EEF1B2, EGR1, EIF3A, EIF5B, ELOB, ELOVL5, EML4, EMP2, ENAH, EPB41L2, EREG, ERICH1, ERLEC1, ERRFI1, ESYT2, ETFB, EWSR1, FAM107B, FAM133B, FAT1, FBXO25, FBXO32, FBXW11, FERMT2, FHOD3, FIS1, FLNA, FLNB, FLRT2, FNDC3B, FOS, FOSB, FOSL2, FRYL, FTH1, FTL, FUS, FXR1, GADD45A, GADD45G, GALNT2, GAPDH, GJA1, GLDN, GLS, GOLGB1, GPAT3, GPBP1, GPC1, GPC6, GPX4, GRAMD1B, GRB14, GREB1, GRIPAP1, GSTP1, GTF2I, GUK1, H1-0, HERC2, HMGCS1, HNRNPH1, HNRNPM, HP1BP3, HSD17B12, HSPG2, HSPH1, HUWE1, IER2, IER3, IGF1R, IGF2BP2, IL1R1, IL6ST, ILF3, INHBA, INSR, IQGAP1, IST1, ITGA2, ITGAV, ITGB1, ITPR1, ITPR2, ITPRID2, JMJD1C, JUN, JUND, KIF13B, KIFAP3, KIN, KLF6, KLHL4, KMT2E, KTN1, LARS1, LDHA, LDHB, LGALS1, LMAN1, LMNA, LPGAT1, LPIN2, LPP, LUC7L3, MACF1, MAML2, MAP3K13, MAP3K20, MAP4K4, MBNL1, MBNL2, MCFD2, MDM2, ME2, MEF2A, MEF2C, MESD, METAP2, MIDN, MIER1, MIF, MKLN1, MPHOSPH8, MSI2, MT-ND3, MT2A, MTDH, MYL12A, N4BP2L2, NACA, NDUFB1, NDUFB11, NDUFB9, NDUFS5, NDUFS8, NEBL, NFE2L2, NFIC, NFIL3, NFKBIA, NKTR, NMT1, NMT2, NOP10, NPEPPS, NPM1, NR4A1, NR5A2, NRDC, NRIP1, NRP1, NSRP1, OAZ1, OSBPL9, OST4, P3H2, PABPC4, PAFAH1B1, PARK7, PAXBP1, PCM1, PDCD5, PDE4DIP, PDLIM5, PFDN5, PFN1, PHF6, PHPT1, PJA2, PKN2, PLCG2, PLP1, PLXDC2, PNISR, POLR2L, PPARG, PPDPF, PPIA, PPP1CB, PPP1R15A, PPP3CA, PPP4R2, PRDX5, PRDX6, PRKCA, PRKDC, PRMT2, PRP4K, PRRC2C, PSD3, PSMB1, PSMB6, PSMD1, PSMD8, PSME1, PTGES, PTGS2, PTPN1, PTPRA, PTX3, PUM3, PXYLP1, R3HDM2, RACK1, RALGPS2, RAN, RBBP6, RBM25, RBM39, RBM6, RBP1, RBX1, RDX, REL, RHOA, RHOB, RHOBTB3, RHOC, RNF19A, RNF213, RNMT, ROMO1, RPL10, RPL10A, RPL12, RPL13, RPL13A, RPL14, RPL15, RPL18A, RPL19, RPL21, RPL22L1, RPL23, RPL23A, RPL24, RPL26, RPL27, RPL27A, RPL28, RPL29, RPL3, RPL31, RPL32, RPL34, RPL35, RPL35A, RPL36, RPL37, RPL37A, RPL38, RPL39, RPL41, RPL5, RPL6, RPL7, RPL7A, RPL9, RPLP0, RPLP1, RPLP2, RPS10, RPS11, RPS12, RPS13, RPS14, RPS15, RPS15A, RPS16, RPS18, RPS19, RPS2, RPS21, RPS23, RPS24, RPS25, RPS26, RPS27, RPS27A, RPS27L, RPS29, RPS3, RPS3A, RPS4X, RPS5, RPS6, RPS6KA3, RPS7, RPS8, RPS9, RPSA, RRBP1, RSRC2, RTF1, RTN4, RUFY3, RUNX2, S100A10, S100A13, SAMHD1, SCAF11, SCARB1, SCARB2, SCD, SEC14L1, SEC61G, SELENOW, SEMA3A, SEMA6A, SERF2, SERINC3, SERPINE2, SF1, SFPQ, SGK1, SHTN1, SLC16A3, SLC25A13, SLC25A3, SLC25A36, SLC25A37, SLC25A5, SLC25A6, SLC38A2, SLC6A6, SLTM, SMARCA1, SMARCA5, SMC6, SMIM14, SNRNP70, SNRPD2, SNRPG, SOD1, SON, SORBS2, SPAG9, SPARC, SQLE, SQSTM1, SREK1IP1, SRRM1, SRRM2, SRSF10, SRSF11, SSR4, STAT3, STX2, SUB1, SUPT6H, SVIL, SYAP1, TAB3, TAF11, TAX1BP1, TCAF1, TECRL, TENT5A, TES, THOC2, THRAP3, TIMM8B, TJP1, TLN1, TM9SF3, TMED5, TMEM141, TMEM258, TMEM41B, TMEM97, TMOD3, TMSB10, TMX4, TOP1, TPR, TPT1, TRA2B, TRIM44, TRIP12, TSC22D1, TSHZ2, TTC3, TUBA1C, TUT4, TUT7, TXNDC17, TXNRD1, U2SURP, UBA1, UBA52, UBA6, UBB, UBC, UGDH, UPF2, UPF3A, UQCR11, UQCRB, UQCRQ, USP12, USP15, USP34, UXT, VCAN, VCL, VMP1, VPS13C, WASF2, WDR45B, WDR83OS, WNK3, WSB1, XRN2, YBX1, YME1L1, YTHDC1, ZBTB20, ZBTB38, ZC3H15, ZEB2, ZFP36L1, ZFP36L2, ZFYVE16, ZNF106, ZNF292, ZNF451, ZNF638, ZRANB2
Column: Table_5.xlsx-cluster0vs1_2_3_4_5_8_12-Supplementary_Table_5_List_of_the_marker_genes_per_granulosa_cell_GC_cluster_FDR_0_05_by_comparing_each_GC_cluster_to_all_other_GC_clusters
Caption: GC cluster was compared to the pooled dataset of the remaining GC clusters ( **Supplementary Table 5**)  Click here for additional data file

Paper: PMC9635625 (part 1 of 2)
